Paper: PMC9239706
Source: Rummagene, which extracts columns of genes from supplementary tables. Genes are given as human symbols even where the study used another organism, and not in the table's order.

Column: mmc3.xlsx-ER_Golgi_and_ERGIC-Gene_name
Caption: Multimedia component 3
Genes (375): ACBD3, ACSL1, ACSL3, ADPGK, AGA, AGPAT1, AHCYL1, AHSA1, AIMP1, AKR7A2, AKT3, ALDH3A2, ALG1, ALG11, ALG2, ALG6, ANP32A, ANXA7, AP1M1, AP3M1, APEX1, APMAP, APOD, ARCN1, ARFGAP2, ARPC2, ARSA, ARSB, ARSK, ASPH, ASS1, ATF6, ATL2, ATL3, ATP1A1, ATP2A2, ATXN3, B3GALNT2, B3GALT6, B3GAT3, B3GLCT, B3GNT4, B4GALT1, B4GALT2, B4GALT3, B4GALT4, B4GALT7, B4GAT1, BACE2, BCAP31, BCHE, BPNT2, BSG, C1GALT1C1, C3orf52, C6orf89, CALR, CALU, CANT1, CANX, CAPN2, CAT, CCDC47, CDC42, CDC50A, CDIPT, CDKAL1, CERCAM, CERS2, CHPF2, CHST10, CHST11, CHST12, CHST14, CHST6, CHST7, CKAP4, CLN5, CNBP, COL6A1, COLGALT1, COPA, COPB1, COPB2, COPE, COPG2, COQ6, CPE, CRAT, CRTAP, CSDE1, CTSA, CTSC, CUL3, CYB5R1, CYB5R3, CYP2S1, CYP51A1, DDOST, DHCR24, DHCR7, DHRS7B, DIPK1B, DIPK2A, DNAJB11, DNAJC10, DNAJC3, DNASE1L1, DNM1L, DNM2, DPM1, EDEM2, EDEM3, EEF1B2, EEF1D, EEF1G, EHD4, EMC2, EMD, ENTPD6, EPHX1, ERGIC1, ERGIC2, ERGIC3, ERLEC1, ERLIN1, ERLIN2, ERO1A, ERP44, EXT2, FAF2, FAM20B, FAM3C, FASN, FDFT1, FKBP10, FKBP4, FKBP7, FKBP8, FKRP, FKTN, FOXRED2, GAL3ST1, GALNT13, GALNT2, GALNT7, GANAB, GCNT1, GDI1, GDI2, GET3, GHDC, GLA, GLB1, GLT8D1, GLT8D2, GLUL, GNAI3, GNPTG, GOSR1, GPAA1, GPX8, GXYLT1, HACD3, HADHB, HAX1, HLA-A, HLA-B, HLA-C, HLA-DPB1, HLA-DQB1, HLA-DRB1, HLA-E, HM13, HMOX1, HNRNPR, HS2ST1, HSD17B12, HSP90B1, HSPA13, HSPA5, HSPD1, HYAL2, HYOU1, INPP5K, IPO5, ITM2B, ITM2C, KLHL12, LMAN2, LMAN2L, LPCAT1, LPCAT2, LRPAP1, LRRC59, LSS, MAP2K1, MAP2K2, MAPRE1, MBTPS1, MGAT1, MGAT2, MINPP1, MOGS, MOXD1, MR1, NAA25, NCEH1, NCLN, NPLOC4, NSDHL, NSF, NUP210, OS9, P3H1, P4HA1, P4HA2, P4HB, PAK4, PARK7, PCSK5, PCSK6, PCYT1A, PCYT2, PDGFC, PDIA3, PDIA4, PDIA5, PDIA6, PERP, PGAP1, PGRMC1, PGS1, PIGA, PIGK, PIGS, PIGT, PIGX, PITPNB, PKMYT1, PLD3, PLOD1, PLOD2, PLOD3, POFUT1, POFUT2, POGLUT1, POGLUT2, POGLUT3, POMK, POR, PPIB, PPP6C, PPT1, PREB, PREPL, PRMT5, PSMB3, PSMB6, PTGES2, PTPN1, PTPN2, PUM3, PWP1, PXYLP1, QPCTL, RAB10, RAB14, RAB1A, RAB1B, RAB21, RAB7A, RCN1, RCN2, RDH11, RDH14, RETSAT, RHOA, RNASET2, RPL10, RPN1, RPN2, RTCB, RTN4, RUVBL1, S100A7, SACM1L, SCAMP3, SCFD1, SDF2, SDF2L1, SDF4, SEC13, SEC22B, SEC23A, SEC23B, SEC61A1, SEC62, SERPINH1, SIL1, SLC1A5, SLC27A4, SLC2A1, SLC30A7, SLC39A7, SPCS2, SPCS3, SPON1, SPPL2B, SPTLC1, SPTLC2, SRP68, SRP72, SRPRA, SRPRB, ST3GAL2, ST3GAL4, ST3GAL5, ST3GAL6, ST6GALNAC3, ST6GALNAC5, ST8SIA4, STAU1, STC2, STIP1, STK25, STK26, STS, STT3A, SUMF1, SUMF2, SYNCRIP, TAF7, TAP2, TBL2, TCP1, TECR, THBS1, TM9SF4, TMED10, TMED3, TMED4, TMED5, TMED7, TMED9, TMEM165, TMEM214, TMEM33, TMEM43, TMPO, TMX1, TMX3, TMX4, TOR1A, TOR1AIP2, TOR1B, TP53, TPST1, TPST2, TSNAX, TXNDC5, UBE2J1, UCHL1, UFSP2, UGGT1, UGGT2, UST, VAMP7, VPS45, WDR77, WLS, WNT5A, WNT5B, ZFPL1, ZMPSTE24

Column: mmc3.xlsx-ER_Golgi_and_ERGIC-Gene_Symbol
Caption: Multimedia component 3
Genes (317): ACBD3, ACSL1, ACSL3, ADPGK, AGA, AGPAT1, AHCYL1, AHSA1, AIMP1, AKR7A2, AKT3, ALDH3A2, ALG1, ALG11, ALG2, ALG6, ANP32A, ANXA7, AP3M1, APEX1, APMAP, ARCN1, ARFGAP2, ARPC2, ARSA, ARSB, ASPH, ASS1, ATF6, ATL2, ATL3, ATP1A1, ATP2A2, B3GALNT2, B3GALT6, B3GAT3, B3GNT4, B4GALT1, B4GALT2, B4GALT3, B4GALT4, B4GALT7, BACE2, BCAP31, BPNT2, BSG, C1GALT1C1, C6orf89, CALR, CALU, CANT1, CANX, CAPN2, CAT, CCDC47, CDC42, CDC50A, CDIPT, CDKAL1, CERCAM, CHPF2, CHST10, CHST11, CHST12, CHST14, CHST6, CHST7, CKAP4, CLN5, CNBP, COPA, COPB1, COPB2, COPE, COPG2, COQ6, CPE, CRAT, CRTAP, CSDE1, CTSA, CTSC, CUL3, CYB5R1, CYB5R3, CYP2S1, CYP51A1, DDOST, DHCR24, DHCR7, DHRS7B, DIPK1B, DIPK2A, DNAJB11, DNAJC10, DNAJC3, DNASE1L1, DNM1L, DNM2, EDEM3, EEF1B2, EEF1D, EEF1G, EHD4, EMC2, EMD, EPHX1, ERGIC1, ERLEC1, ERLIN1, ERLIN2, ERP44, EXT2, FAF2, FAM20B, FASN, FDFT1, FKBP10, FKBP4, FKBP8, FKRP, FOXRED2, GAL3ST1, GALNT13, GALNT2, GALNT7, GANAB, GCNT1, GDI1, GDI2, GHDC, GLA, GLB1, GLT8D1, GLT8D2, GNAI3, GNPTG, GOSR1, GPX8, GXYLT1, HADHB, HAX1, HLA-B, HLA-DQB1, HLA-DRB1, HLA-E, HM13, HMOX1, HNRNPR, HS2ST1, HSD17B12, HSP90B1, HSPA13, HSPA5, HSPD1, HYAL2, ITM2B, ITM2C, KLHL12, LMAN2, LMAN2L, LPCAT1, LPCAT2, LRPAP1, LRRC59, LSS, MAP2K1, MAP2K2, MAPRE1, MBTPS1, MGAT1, MGAT2, MINPP1, MOGS, MOXD1, MR1, NAA25, NCEH1, NCLN, NPLOC4, NSDHL, NSF, NUP210, OS9, P4HA1, P4HA2, P4HB, PAK4, PARK7, PCSK5, PCSK6, PCYT1A, PCYT2, PDGFC, PDIA3, PDIA4, PDIA5, PDIA6, PERP, PGAP1, PGRMC1, PIGA, PIGK, PIGS, PITPNB, PLD3, PLOD1, POFUT1, POFUT2, POGLUT1, POGLUT2, POGLUT3, POR, PPIB, PPP6C, PREB, PREPL, PRMT5, PSMB3, PSMB6, PTGES2, PTPN1, PTPN2, PWP1, QPCTL, RAB10, RAB14, RAB1A, RAB1B, RAB21, RAB7A, RCN1, RCN2, RDH11, RDH14, RETSAT, RHOA, RPN1, RPN2, RTN4, RUVBL1, S100A7, SACM1L, SCAMP3, SCFD1, SDF2, SDF2L1, SDF4, SEC22B, SEC23A, SEC23B, SEC61A1, SEC62, SERPINH1, SIL1, SLC1A5, SLC27A4, SLC2A1, SLC30A7, SLC39A7, SPCS3, SPON1, SPTLC1, SRP68, SRP72, SRPRB, ST3GAL2, ST3GAL4, ST3GAL5, ST3GAL6, ST6GALNAC3, ST6GALNAC5, ST8SIA4, STAU1, STC2, STIP1, STK25, STS, STT3A, SUMF1, SYNCRIP, TAF7, TAP2, TBL2, TCP1, THBS1, TM9SF4, TMED10, TMED3, TMED4, TMED5, TMED9, TMEM214, TMEM33, TMEM43, TMPO, TMX1, TMX3, TMX4, TOR1A, TOR1AIP2, TOR1B, TPST1, TPST2, TSNAX, TXNDC5, UBE2J1, UCHL1, UFSP2, UGGT1, UGGT2, UST, VAMP7, WDR77, WNT5A, WNT5B, ZMPSTE24

Column: mmc2.docx-0-Genes
Caption: Multimedia component 2
Genes (37): ACACA, ACACB, ATF4, BLOC1S1, CCL2, CCL5, CXCL10, DDIT3, DERL1, DERL2, DGAT2, DNAJB9, EDEM1, EDEM2, EDEM3, ERLEC1, ERO1A, ERO1B, ERP44, FASN, FDFT1, GAPDH, HERPUD1, HMGCR, HMGCS1, HSPA5, HYOU1, IFNB1, ISG15, LDLR, OS9, PDIA4, SCD, SEL1L, SREBF1, SYVN1, VCP
